Paper: PMC3947569
Source: Rummagene, which extracts columns of genes from supplementary tables. Genes are given as human symbols even where the study used another organism, and not in the table's order.

Column: v1.xml-Table_1-Type_ofmRNA
Genes (5): CD3E CXCL10 SERPINB9 CXCR3 ITGAE
